Paper: PMC3637176
Source: Rummagene, which extracts columns of genes from supplementary tables. Genes are given as human symbols even where the study used another organism, and not in the table's order.

Column: v1.xml-Table_3-Unnamed_11
Genes (17): ANK3, CACNA1C, CACNB3, FSTL5, MAD1L1, MAPK10, NFIX, NGF, PTPRT, SPRED1, STK39, SYNE1, TENM4, TNR, TRANK1, TRIM9, ZMIZ1
